Gene lists read by software from the paper's tables and supplementary files (Rummagene). Names were converted to human gene symbols, whatever the organism studied; row order is not kept.

Genes (17): PMPCB, RPS10-NUDT3, HEXA, UBE2L6, OPLAH, PDK1, LGALS9, SYNM, RPP30, ARL3, ATP2A3, TOMM22, MYO6, CRK, ISYNA1, TMEM205, UAP1L1
Column: 40364_2025_885_MOESM4_ESM.pdf-2-SMTN

Genes (38): RPP30, CCDC6, MYO6, ARL3, MTDH, LGALS3, CDKN2A, HSPB6, PKP1, PPCS, NIPSNAP2, PKP3, DTYMK, MUC1, HEXA, CRK, LGALS9, ATP2A3, ASL, PRSS1, IGF2R, SERPINB9, AGO2, CCDC124, ISYNA1, MYLK, PDK1, UBE2L6, RPS10-NUDT3, UAP1L1, PMPCB, SMTN, OPLAH, LGALS7, SYNM, APOA4, TOMM22, TMEM205
Column: 40364_2025_885_MOESM10_ESM.xlsx-P39_biomarker-gene

Genes (20): MYLK, RPS10-NUDT3, PKP3, PRSS1, SERPINB9, OPLAH, ISYNA1, PDK1, APOA4, MUC1, UAP1L1, CCDC6, HSPB6, LGALS9, CDKN2A, LGALS3, IGF2R, TMEM205, ARL3, SMTN
Column: 40364_2025_885_MOESM10_ESM.xlsx-P21_biomarker-gene

Genes (689): CD38, LRPAP1, UBAP2L, PPME1, KTN1, RSU1, UCHL3, THRAP3, PNPLA6, ERAP1, ALDH1A3, AKR1C3, CDK5RAP3, TNPO1, MYLK, GGH, APOBEC3G, SOD1, AGTRAP, DNAJB1, DPM1, CEACAM5, CLC, DNAJC10, KRT73, SNU13, SNX2, TGFB1I1, GNAS, LAD1, RRM2, MAN2A1, LNPK, GC, COPZ1, GCDH, SRP54, ADSS2, AMPD2, LGALS7, SERPINB3, DYNC1LI2, CD74, ALDH9A1, SYNM, S100A14, HTRA2, S100A2, MAOA, SPR, HDGFL2, IGF2R, SERPINF1, HDGFL3, ASPH, CSTB, DCTPP1, RHOG, PSMD8, HLA-DRA, NFKB1, IVD, KRT6C, ATAD3A, RCN3, KRT4, PTGFRN, CSTF3, HLA-DRB1, FBLN2, RDH11, PIP4K2A, DSG3, SERPINB13, MRPL19, APMAP, MYO6, SCRN1, MCM7, CDH3, ARFGAP2, AOC3, MCM5, DSC2, GALNS, BYSL, PSMG1, NUDCD1, MCM2, CA2, HACD3, EPS8L2, GPNMB, KRT14, PUS1, SORD, KRT3, DNM3, SERPINB8, RNASE3, DCN, SEC23B, PYM1, C11orf58, AKR1C2, MAL2, PRG2, SYNPO2, CTSS, SEC24A, PPCS, MAOB, PAXX, ELOB, GPC1, IPO7, PGAM5, PSAT1, KRT78, SMTN, MTCH2, ATP13A1, KRT75, POLD1, HIBADH, NFKB2, KPNA3, THOP1, HEBP2, F11R, CEACAM6, MZB1, HLA-DQB1, NDUFA2, APOBR, SLC2A1, CLIP1, ITGAV, SRP72, COPS6, KRT2, CAVIN3, RPP30, SCPEP1, HLA-F, DNAJC13, DDX27, B2M, SH3KBP1, GLOD4, STK10, PSIP1, CLIC4, PSMB5, TIMM50, CBFB, JUP, HMGN1, HLA-DRB3, TM9SF4, ARPC5L, IGF2BP2, CFL2, TNS1, NIPSNAP2, PKP2, CCDC124, GSTM3, HKDC1, P4HA2, AGR2, EIF4G3, FAF2, GOLGB1, RABL6, PSMB6, OSBP, APOL2, UFL1, NCF1, MCM6, KNG1, HEXA, LXN, ECM1, TMEM205, NDUFA13, CHTOP, GIPC1, ATXN10, NCKAP1L, DDX18, RNASE2, ASNS, CHID1, PAK2, SDF2L1, PIR, HLA-E, OLFML1, SMC3, WIPF1, VAT1, ASL, PTK7, NNMT, TMCO1, MOV10, LSP1, LBP, RBM12B, SEPTIN10, TMX3, ALDH2, ABCC1, THOC6, LGALS3, PHGDH, FBLN5, PRKACB, INPP1, AIMP2, RCN2, GPX4, TNFAIP2, CRKL, DDX42, PLOD2, SELENOH, PKP3, HCLS1, ATP6V1B1, RPF2, DPYD, COPS2, VKORC1L1, ATP2A3, AKR1E2, PYCR1, RBM4, EHD2, MTAP, WAS, PAPSS2, TTLL12, PRSS1, PRRC1, HLA-DQA1, GALNT2, UGDH, EMC1, GCLC, GBP2, HMGCS1, PC, MPST, ITGA6, ARFGAP3, UBE2L3, UBE2L6, FKBP11, LMCD1, SEPTIN8, ACBD3, PRCP, PTPN11, CBR3, ATG3, ACADM, PRKRA, TNS3, CRK, ACSL1, EVL, KDM1A, ATP1B3, FMR1, LGALS7B, SYNE2, FHL1, CRABP2, PLG, IGF2BP3, MMP14, GCLM, SDC1, PPIC, PARVA, UCHL1, POLR2C, SP100, SYK, EFEMP1, SPCS3, VAMP2, NIPSNAP3A, RPL29, MMUT, ICAM1, NIBAN2, PSMC4, NIPSNAP1, MUC1, DCTD, SNRPF, TIPRL, FERMT3, PMPCB, FERMT2, LPCAT1, TAX1BP3, CCDC47, AKR1B10, SRSF11, TFRC, APOD, UBXN1, HLA-DPB1, CDKN2A, IRF2BP2, CHCHD3, NCOA5, YBX2, GMPPA, MAGT1, MGST3, LGALS9B, PRPS2, SERPINB6, CLU, OPLAH, DUSP3, SMS, TCERG1, MCCC1, ITGAL, PPP1R13L, TAP1, PURB, CUL4A, ANXA8L1, SMARCA5, PYGL, ALDH3A2, RAC2, PDK1, APOA4, MYO1B, LBR, AUP1, H1-0, PPM1F, ATP1A4, AHNAK, PMM2, PDCD11, NELFB, ICAM3, ANXA8, PFDN4, FKBP5, TAP2, ORM1, PLOD1, PTGIS, NUP37, RPS10-NUDT3, CA1, CCDC6, UBXN4, SPCS2, CCS, STK24, KRT76, AHSA1, VCAN, SLC3A2, HINT2, THY1, PLEK, RPL35, SMARCB1, PKP1, TXNRD1, NUP58, SBDS, PIK3R1, CD9, EIF5, ALDH1A1, MYO1E, AK1, HDHD5, CNN1, SLC4A1, CALML3, WASF2, GMPPB, ANXA1, IL16, GALE, IL4I1, ITGAX, MMP2, PTGR1, COX6C, LYPLAL1, ALDH1B1, PITRM1, NHERF1, CNPY2, IRF6, CHMP6, PPP1R18, DTYMK, NAGLU, CMAS, NDUFB4, CKB, PSPH, SUPT16H, ADD3, SH3GLB2, GRIPAP1, NDUFA12, TJP2, ARL3, UTRN, COPS8, RAP2C, AHNAK2, ABHD14B, MRPL23, ALOX5, NEDD8, TRIM29, KEAP1, CTBP2, APCS, CES1, KPNA4, MX2, BCKDHA, RPA1, ANXA3, NMT1, GORASP2, DYNLRB1, CYP2S1, AKR1B15, PTMS, A2ML1, TRIM22, HMGB3, EBNA1BP2, SLC25A13, TIGAR, UBE2J1, AARS2, MCAM, PON2, PAFAH1B2, CTSC, EVPL, TOMM22, ITGB4, LGMN, KRT6A, ADH7, SLC75A1, PDLIM4, MARCKSL1, PPID, PIP4K2C, S100A10, MCM4, PLD3, NCLN, CORO7, ARSA, MCCC2, CAV1, ARL1, SNRPE, CUL4B, SEC11C, ZNF185, CORO7-PAM16, HSPB6, EPS15L1, AP2M1, TBL1XR1, AGO2, S100A16, MYOF, AP3B1, GMPS, UBA7, SPTBN2, DBN1, NDRG1, FMNL2, GMFG, ABCF3, ITGA1, ATP2B1, VPS33A, COL12A1, PPL, CD109, ARAP1, DOCK2, DAZAP1, LCP2, GUSB, GNPDA1, DLG1, BAG3, AZGP1, KRT20, EML3, LPXN, HK2, NDUFS8, GIMAP4, NIT1, FTSJ3, PCOLCE, CKMT1A, SPTLC1, GSTM2, FABP5, KRT79, FMNL1, SSH3, MYO1G, KRT17, PDLIM7, DSG2, CRYAB, AKR1C4, RPS27L, KRT6B, ENAH, NT5C2, CAVIN1, HLA-DRB4, DHRS7, PDP1, ISYNA1, CPT2, NSUN2, PFN2, TRIP10, FARSB, PCYT1A, UBA6, SFN, RBP1, HSPB1, XPNPEP1, PLBD1, SEC63, ADH1A, GFAP, CLUH, SERPINB9, TIMM13, XPO5, SACK1H, CRYZ, RRAS, LGALS9C, ROCK2, ALDH3A1, NCEH1, GLS, DSTN, PTPRCAP, NAT10, C1R, ERMP1, TSN, DRAP1, BGN, COL5A2, RCN1, TKFC, PI4K2A, TMOD3, MTDH, IMPDH2, GBP6, TPPP3, RFTN1, SERPINB5, UFD1, PLCG2, PTPRC, TAPBP, RAB8B, AKR1C1, UAP1L1, ACSL3, RAB2B, DDX23, PALLD, OGN, TMEM33, FLOT2, LGALS9, ACO1, ELOC, GTPBP4, PYCARD, SOD3, HACL2, FLNC, ITGA5, PDLIM3, CKMT1B, ENTPD1, ISG20, ARHGEF2, PLS1, CPSF4, LIMD2, BID, SEPTIN6, PPP1R12A, SLC25A12, TMT1A, NTMT1, TSNAX, SORBS1, ME1, NOP9, COMMD3, PGM5, CASP1, VAPA, RASAL3, FABP3, ATP2B4, ARPC1A, APOB, SEPTIN1, SYNGR2, PBXIP1, SERPINB4, ITIH2, GLRX3, SNX3, TRAM1, ELN, SACM1L, MYO1D, SRC, TINAGL1, CALML5, COL5A1, RANBP2, ERGIC1, PITHD1, EPPK1, CSNK1A1, IGLL5, CST3, GNA13, PXDN, LUM, HECTD3, HPCAL1, BAG2, SLC1A5, QDPR, ADH1B, LAMC2, NECTIN4, S100A11, HCK, FKBP10, JPT1, POLR2A, MYO18A, TACSTD2, CLIC2, TPD52, DSC3
Column: 40364_2025_885_MOESM12_ESM.xlsx-Site-specific_signature_protein-Gene_symbol

Genes (59): UFL1, ACSL1, SSH3, MCCC2, APOBEC3G, SERPINB13, PRG2, PSIP1, CNN1, C11orf58, MRPL23, THOP1, YBX2, HDGFL2, PRSS1, ATXN10, PTGIS, PYM1, LGALS9B, AP2M1, TAX1BP3, SNU13, MYLK, DDX27, THY1, CTSS, LGALS7, B2M, EBNA1BP2, HMGN1, PKP2, CHMP6, SCRN1, RPF2, SYNGR2, ABCC1, PGAM5, RNASE2, SMARCB1, LGALS9C, CLC, HDGFL3, INPP1, LGALS9, PSPH, RSU1, NDUFA2, POLD1, IGF2BP3, DTYMK, UBXN4, CA2, CRABP2, LGALS7B, PPP1R18, MCM6, SNRPF, AARS2, SERPINB4
Column: 40364_2025_885_MOESM12_ESM.xlsx-HR_primary-Gene

Genes (78): PURB, WAS, IL4I1, CD74, AKR1C4, IL16, HCLS1, ITGAL, ASNS, PTPRC, NSUN2, LCP2, LPXN, ACADM, GALNS, TNFAIP2, CORO7, STK10, ICAM3, EIF5, OLFML1, DYNC1LI2, HACL2, NFKB1, AKR1C2, PIK3R1, PKP2, NCKAP1L, SLC1A5, UGDH, ATP2A3, IGF2BP2, SERPINB9, RAB8B, MYO1G, LAD1, ABCF3, GIMAP4, SYK, ITIH2, HMGB3, RASAL3, GMFG, UBA7, ACSL1, LBP, ISG20, EML3, WIPF1, C1R, FERMT3, BAG2, CALML5, DOCK2, LSP1, ICAM1, SH3GLB2, CLIC2, EVL, SEPTIN1, RHOG, AZGP1, RFTN1, LIMD2, ERAP1, HK2, TNS3, SLC25A13, GMPPB, LGALS9, MZB1, FMR1, FMNL1, UBE2J1, PLCG2, NUP58, PFN2, PLEK
Column: 40364_2025_885_MOESM12_ESM.xlsx-HR_metastatic-Gene

Genes (364): ARHGAP17, ATP1A4, ARPC5L, ACAA2, NUCKS1, IPO4, TGFB1I1, FABP3, KRT72, LGALS9, AGR2, SNRPF, PXDN, RSU1, F2, MCCC1, LYPLA2, SEC61A1, EVPL, EIF5AL1, ENO2, MMP9, ERMP1, DERA, AGT, RPS27, GLRX, CAV1, COL5A1, MAVS, NDUFS8, RIC8A, CNPY2, FKBP15, PPL, SERPINB8, FAH, SCRN2, CRABP2, PARP14, SLIRP, LEMD3, AMBP, ITIH4, PIGK, MLEC, PPP5C, AP1M1, BGN, LNPEP, BCAP31, S100A16, ARSA, PNPLA6, AMPD2, TJP2, PSMC4, SNX12, SMARCC1, ATXN2L, RIGI, GCA, SLC25A13, A1BG, ACTR1B, CCDC124, PTBP3, TNS1, GCLC, PIR, STAT6, SF3B6, COX6C, SNRPG, FKBP10, GLB1, CC2D1A, AEBP1, CARM1, BACC1, PSMB6, CAMP, RBM12B, SUPT6H, MYO1E, SYNGR2, USP9X, SMCHD1, TXLNA, SEPHS1, DNAJC7, MZB1, PRG2, KDM1A, CD9, RAD23A, XPO5, KRT4, GSPT1, VWA5A, THYN1, MYLK, LXN, TAF15, RAB18, POSTN, APOC3, RCN1, RHOA, USP15, LTF, DLG1, PLXNB2, FERMT2, PPP1R7, COPS7A, DUSP23, CLPP, UTRN, BSG, CYB5R1, TIMM50, RAB8A, IGF2BP3, IRF2BP2, PTMS, PRTN3, GGH, RPS27L, LAMTOR3, SKP1, EIF3H, SLFN5, CCAR1, SNRNP40, GLYR1, EIF1, CKB, GNA13, ARFIP1, TES, DDI2, TIPRL, CYP2S1, STK4, DHRS7, PSMF1, CKMT1B, SMU1, RBX1, PTK7, KRT74, CTBP2, RNASE2, U2SURP, PLBD1, EBNA1BP2, GALNT2, EFHD2, NECAP2, SERPINB4, ATP2B1, MRI1, SNAP23, MRPL23, APOE, PRRC1, STRBP, TFG, TAPBP, ARFGAP3, AIMP2, AGA, RAB31, RNASE3, MRPL38, FBLN5, RPS15, MPO, AHCYL1, MEMO1, ECPAS, LCN2, ATP2B4, KDSR, FHL1, YBX3, KRT73, VTA1, VBP1, MAOB, CAB39L, LUC7L3, APOA2, GLS, LSM1, GATD3, PMPCB, FBP1, MRPS21, DCUN1D1, AZU1, TBXAS1, KRT84, LGALS7B, MTCH2, PPM1F, IPO9, CARHSP1, DSTN, PDLIM3, TPPP3, NPM3, SF3A2, LGALS7, PDXK, P4HA1, NUCB2, ATP5F1D, PRPS2, SDC1, MSH2, HCFC1, GNG12, KRT77, CCS, CHCHD3, SGTA, DDRGK1, COX7A2, SF3B4, CUL2, WASHC5, HDHD5, HMOX2, COL7A1, PLCG2, COPS6, MCCC2, EIF3K, ZNF185, OGDHL, NUP155, GBP6, A2ML1, IGLL5, CKMT1A, COPZ1, UCHL5, POLDIP3, CAB39, SYK, SCPEP1, MFAP4, MAPK3, C8B, KANK2, FKBP9, COMMD9, COL4A1, EEF1E1, C1QB, TPSB2, GOSR1, POF1B, HPX, SEPTIN11, COL5A2, EMD, CTSG, BZW1, ABCD3, ANKFY1, EPX, FAM3C, ABRACL, LYZ, CSRP1, MRPL4, TIGAR, RANBP1, MX2, DSC2, PFDN4, RPS11, HBG1, THBS2, BAX, AP3B1, PTPN11, RFTN1, CFL2, CEACAM6, MPST, ECM1, SERPINB3, HEBP1, BCAT2, CCT6B, U2AF1, CTSH, CSNK2B, FDPS, C11orf58, HLA-DRB1, KRT78, LSM2, DCAF7, CPA3, PRPSAP2, SNU13, LMCD1, SEPTIN8, PGAM5, FKBP2, RAB6A, PITHD1, PBDC1, CKAP5, PC, SOD3, PSPC1, CASP1, ARPC1A, SYNPO2, EIF2B1, SRC, TSLIG3B, CDS2, TRIM29, MYO1B, FUCA1, JCHAIN, ATP6V1G1, RPF2, ATP6V1C1, PITPNA, ORM2, SCAMP2, DES, NDUFA5, HIF1AN, MRPS22, ELANE, S100A8, TPSAB1, NDUFA13, DDT, GTF2A1, METAP1, UBTF, PTGFRN, SCRN1, PNN, AGRN, ELN, PRAF2, KRT20, TXNL1, ISG15, XPNPEP3, MAOA, C1QC, COPS2
Column: 40364_2025_885_MOESM13_ESM.xlsx-Primary_and_metastatic-Unnamed_0; 40364_2025_885_MOESM13_ESM.xlsx-Primary_and_metastatic-gene

Genes (233): RAD23A, DLG1, DSG2, PDLIM3, PNPO, UBQLN4, POLR2C, LGALS7, KYNU, NUP37, RIGI, SLTM, SELENOM, LRPAP1, PIGK, NES, ARAP1, LRP1, VTA1, GLRX, THOP1, GMPPB, SPR, JCHAIN, MAOA, AK1, P4HA2, SUSD2, FABP4, TNS1, FABP3, LARP1, RPS15, TGFB1I1, IGF2BP2, ATP6V1C1, FKBP10, HLA-DPB1, TRIM22, RASAL3, ALOX5, CHERP, ARHGAP4, ISG20, PBDC1, GOLGB1, ATG3, STK24, PDLIM7, FERMT2, ELOC, DHRS7, ANPEP, AKR1C2, MRC1, PSMB5, GCLC, GGH, STRBP, FAH, PTGFRN, AP3B1, CFH, LBP, IRF6, MYO1B, LMCD1, UBTF, PON2, PLXNB2, IGF2R, PARVA, FTL, HLA-DRB3, LGALS9, MRPL38, S100A16, AKR1C1, TIGAR, ARHGAP17, GTPBP4, ATP2A3, APIP, NDUFS8, HLA-F, MZB1, INF2, ASS1, ATXN10, UCHL5, CPA3, ADH1A, P4HA1, ECM1, COMMD9, BACC1, LNPEP, PC, KPNA4, TIPRL, SAR1B, ESRP1, MARCKSL1, SYK, PAPSS1, BAG2, CES1, ALDH7A1, HLA-DQA1, OVCA2, SNAP23, PTGIS, GALE, PLEK, CCAR1, LIMD2, ACSL1, PTPN6, FMC1-LUC7L2, SARS2, SMS, AKR1C4, PTPN11, TMEM205, EPHX1, CLIC4, RBX1, ISG15, HLA-DQB1, AKR1C3, AGO2, RALYL, SERPINB3, IRF2BP2, MSH2, FBP1, MX2, POR, OSBP, TPPP3, PXDN, CSTF1, TBXAS1, GSPT1, OGDHL, RRAS, MYO1G, FMNL1, APOA2, LSP1, KRT20, PYGL, LSM3, PLCG2, GFAP, AGRN, HBG1, IL16, DDX27, LANCL1, SYNGR2, FKBP8, SELENBP1, HDHD5, CALML5, NTMT1, OGT, CCDC6, OAS2, PRTN3, SRC, GPC1, CLIC2, GNL1, AFDN, PLOD2, SFXN3, HBG2, CCS, NDUFB8, SLIRP, ATP6V1B1, NIPSNAP3A, GLUL, NUCB2, GBE1, IGBP1, SAE1, NCKAP1L, MRC2, MFAP4, KRT7, GLS, DUSP3, PSAT1, CAMP, RABL6, CA2, GGT5, ABCD3, TJP2, C11orf58, ADH1B, RAC2, HSDL2, PGAM5, ELANE, SELENOH, UBE2G1, PITPNA, CPSF7, XPO5, LGALS7B, MYH11, CTBP2, PLBD1, DOCK2, PALLD, EVL, PBXIP1, CYB5A, FDPS, CTSH, SDC1, RFTN1, FBLN1, DHX38, NNMT, ARL3, ERMP1, SUPT5H, MTCH2, TJP1
Column: 40364_2025_885_MOESM13_ESM.xlsx-Hematogenous_and_lymphatic-Unnamed_0; 40364_2025_885_MOESM13_ESM.xlsx-Hematogenous_and_lymphatic-gene

Genes (271): RAD21, PFDN6, TSNAX, AOC3, RALYL, PRKACB, DDX18, OXCT1, PRSS1, TPD52, ATP6V1H, PACSIN3, PSMF1, SCAMP2, NDUFB9, MCCC2, TM9SF4, GGH, NCKAP1L, TBL1XR1, IL4I1, USP39, VPS26B, CDH3, POLR2C, ATP2B4, CAMP, GMFG, BACC1, CASK, CREG1, ANP32A, AP3D1, KPNA4, AKR1C3, DFFA, ARL1, XPOT, TKFC, FEN1, CORO7, AGTRAP, CCDC6, NES, CLINT1, APOD, EXOSC3, DDX23, LGALS9, NDUFV2, MANF, SERPINB8, PAIP1, THBS2, SELENOM, ZYX, SOD1, AZGP1, USP9X, GSPT1, P4HA2, ARSA, PTPRC, EPS15, GBP6, BASP1, SAR1B, BAG2, NFKB1, CKB, ECHDC1, PC, DST, TST, SERPINB13, PARP14, FKBP10, IL16, PARP9, SMARCA4, PSAT1, SNX12, TOP1, EIF4E, PFN2, GLYR1, GMPPB, CTSH, XPO7, NECAP2, LXN, PMPCB, CORO7-PAM16, CSRP2, CDC5L, IL1RN, DNPH1, RPA2, COL2A1, AP2M1, DDX19B, MRPL23, SACM1L, OAT, DOCK2, PCOLCE, NCSTN, IGF2BP2, ISG20, PURB, QDPR, RANBP2, METAP1, CRKL, PRCP, GPS1, DCUN1D1, PBDC1, MYO6, TXLNA, ARHGAP4, PRPSAP1, GNG12, AP2S1, SNAPIN, HDHD5, MECP2, ABHD10, GLS, HDAC2, PITHD1, RAD50, RIGI, MRPL19, GTF2A1, CYP2S1, IGF2BP3, IQGAP2, TIGAR, ATAD3A, STXBP2, IGBP1, SEPTIN6, THUMPD1, GUSB, AKR1C2, IMPA1, SRP54, USP15, RFTN1, MYO1E, BID, SYPL1, ZC3H15, ACADM, GFM1, POLR2E, HLA-DRB1, TGM1, MLEC, NUP210, FBP1, RPS27L, CTNNA2, TAPBP, COX5B, SNAP23, SGPL1, KRT28, STK24, CTNNBL1, TMEM258, SRSF11, ADIRF, TSG101, THRAP3, IFIT1, TRMT10C, PPM1F, TGM3, SERPINB4, P4HA1, CRK, STRBP, QTRT1, HLA-DQA1, PRPSAP2, CCT6B, GPC1, SPTB, LSM3, PFDN5, ESRP1, HLA-DRB3, ARPC1A, C1R, ZNF185, CDV3, OPA1, NUP160, DDX19A, AKT2, CTSS, SPRR3, COL17A1, RMDN3, NIBAN1, CPSF7, LYPLA1, ARHGAP17, JCHAIN, HEXA, NIPSNAP2, MYO18A, PSIP1, TIAL1, NUCB2, CBFB, CRYZ, A2ML1, PPP1R12A, IRF6, NDUFB4, CRNKL1, PPP6C, CCDC47, SNX5, CLIC4, SMARCA5, IVL, SYNGR2, PLAA, F11R, IST1, TBXAS1, PLEKHO2, PLEK, MYH14, EIF3K, CNP, FMR1, PLCG2, DYSF, NFKB2, MMP2, CNN1, CSNK2B, OPLAH, CAB39, HIBADH, TOP2B, RCN2, ACADS, ATP1A4, LANCL1, TIMM50, CPT1A, EPS8L2, CFL2, EDC4, OAS2, PTBP3, NMT1, FKBP8, ERLIN2, MYADM, FMNL1, XPO5, TCERG1, GLUL, CAMK2D
Column: 40364_2025_885_MOESM13_ESM.xlsx-Oropharyngeal_and_laryngopharyn-Unnamed_0; 40364_2025_885_MOESM13_ESM.xlsx-Oropharyngeal_and_laryngopharyn-gene

Paper: PMC12809902
